Source: Rummagene, which extracts columns of genes from supplementary tables. Genes are given as human symbols even where the study used another organism, and not in the table's order.

Genes (2400): ASF1B, FANCA, RAB19, DEFB103A, SLC25A40, HCAR1, CDCA7, ERICH5, BEAN1, TP53INP1, EPHA7, PARP2, HPDL, LIPM, CKAP2L, RIPOR3, DYSF, SMURF1, POLQ, KIF18A, OLFML3, EFR3B, OLAH, C19orf18, LRRC37A3, SEC14L6, MAGI2, FSD1, GPC1, SLC43A3, LRRC2, LMNB2, ADAM21, CDC25C, ALOX15B, CD22, ERO1B, KRT6C, ZDHHC2, CBLB, GM2A, COL8A1, BUB1B, SCG5, LRRN4, LMNB1, HNRNPA2B1, LY6D, M1AP, WDR62, PLA2G4B, CBX2, TMEM97, HMGN2, SPRR1A, GSDMD, METTL21A, NCAPH2, MAPRE2, GCLC, ADORA1, DUSP15, MLH1, SATB1, PYGB, TSC22D3, ZNF841, GARIN1A, TSPOAP1, GDPD3, MSH2, LAG3, CENPK, TOB1, CHGB, SCNN1A, JMJD8, SEMA6B, DSC2, BCL2L2-PABPN1, GLIPR1L2, ADAMTS13, PHOSPHO1, TNFRSF1B, DHCR7, CNN1, CDCA8, MYBL1, TYMP, BFSP1, STBD1, POLA1, LRRC3, ARRDC4, NACAD, FBLL1, KRT5, CENPM, PADI1, IL12A, CDK2, GRIN3B, NIPAL4, RDM1, GCNA, KRTAP2-3, C5orf34, CFD, MT1X, SPNS2, FANCB, FGFRL1, EPPK1, MOCS1, ZNF860, PRIM2, KRT80, FDPS, WFDC5, PPP1R1B, PSIP1, RASGRF1, HASPIN, BUB1, RTN2, POSTN, RUNDC3A, RFWD3, INSL3, SNX22, SEMA3E, RHPN1, KIF5A, HOXD8, CERS4, TNXB, KCNN3, CTF1, RUMY1, TMPRSS11D, IFT70A, IFITM1, CSF2RB, PPP1R15A, NMRK1, PRDM5, DKK2, NCALD, EPB41L2, GTSE1, KRT1, ZNF251, TMEM200A, MVD, SESN1, SLFN5, ZNF596, SPX, CHST4, PCDH18, PLD5, CALB2, MAF, RAET1E, MCM5, BCL2L12, PRR15, HAS1, CHRNA5, GJB4, IL23A, KCNS2, CFAP68, CDCA3, LIN9, SEMA6D, HID1, TTLL1, NCAPG, SHC1, KRT78, GJC1, ATP10B, RTN4RL1, BRIP1, ORC6, UBASH3B, ITGB3BP, MAP2, ARHGAP4, LRRC75A, LRRC8A, PCDHGA12, RNF152, NCMAP, MPP1, ARRB2, ATP12A, HAT1, GSDMA, AXL, NOTCH3, RBM24, MISP3, OTULINL, GLCE, ACVR1C, FSTL4, GCH1, P4HA3, OTOP2, RGMA, TMEM269, ABLIM3, CARD14, ADM5, ZNF90, CKS1B, H2BC21, MAPK8IP2, PPL, TTLL11, PRIM1, RP1, MASTL, SEMA5B, CHST2, AKAP5, PERP, SLC25A19, MICB, NHSL2, ZNF730, TPRG1L, BCL2A1, CBX4, ZFP36L2, CPQ, C18orf54, S1PR3, HSD17B7, S100A9, SCARA3, VSIG10L, DDAH2, FANCG, MAN2A2, EPHX4, TPT1, DMC1, COL4A6, CMKLR2, RGS16, NEMP1, NR1I3, NEIL3, H1-2, WDR4, ZDHHC23, SRSF3, DUSP10, EME1, GAS7, HHIP, TMBIM1, KCNH3, SELENBP1, MAMLD1, SLC2A3, BIRC3, CFAP119, ANXA6, PACSIN1, ELFN2, CDC6, PLIN1, COL1A2, ZNF829, GDA, BORCS8, HOPX, DDIT4, DHX9, NPM2, NEK11, SYT11, CHAF1A, SOX6, TIGAR, IGBP1, CTSB, PSORS1C1, CENPL, SLC2A1, SLC5A1, YPEL3, SERPINB5, BMP2, FUT4, EPHA4, SRRT, HSD17B2, ADSL, SLC10A6, CEMIP, AANAT, SESN3, PDIA2, CENPN, DNAJC22, WNT5B, PPP2R2C, DSP, CDK1, TBC1D3K, COMP, TM4SF19, GBP6, SACK1C, GAA, MGAM, METRN, SPON2, TRA2B, TMEM204, TAF5, PRSS27, MYZAP, NPAS1, ZNF883, CLDN17, RRAD, ITPR1, DUSP9, FXYD3, IKBKE, DNM1, FERMT3, RAD54B, HMGB1, GALNT5, SYNPO2, ABCC3, PNKP, LRRCC1, TGM5, CA11, CREBRF, WNT7B, AKNA, DNASE1L2, TGM1, ESCO2, TUBA1C, PHYHD1, CWH43, KLF3, SFMBT1, AQP3, PCDHGB5, CSF2, GINS1, SOX9, IL20RB, NASP, RGN, JUNB, OIP5, TP53AIP1, PLXDC2, KIF2C, FASN, KYNU, POLD1, RAB3D, KIAA1958, SKA2, SPATA24, SOWAHB, ZNF667, SLC29A1, SLC22A14, FOXRED2, RET, ANOS1, ARHGAP26, ENPP1, WNK4, BRCA1, SAAL1, ZNF626, APOL3, KALRN, CDKN2B, IFT56, WRAP53, GDPD2, ARHGEF39, IL33, DSG1, RNF39, FOXQ1, SHANK1, WHRN, DHRS12, RIMS3, ALPL, MDM2, RNASE7, ST8SIA1, CTSK, TDRKH, MCTP1, KRTAP19-1, SAA1, SH2B3, AOC2, PON3, JUP, HPX, CDH26, RNF150, PRMT1, SGPP2, ID1, NAV3, RAD51, MLPH, FLG, DPYSL3, NKPD1, SEMA3C, SIAE, FEN1, PCDHGB7, KIF19, TLR1, ZNF385D, RNF225, PYCR3, MOXD1, TYMS, SPRR4, NUP107, PCNA, RHOV, GPR137C, CALML5, LHX5, PYHIN1, KPNA2, ARSI, CENPE, FOSB, C2orf66, HAGHL, H2AZ1, WT1, MRAS, PPIH, SIDT1, SCAMP5, ITGB8, CDH4, RASSF5, MYH15, MNS1, PRX, ZNF331, LMCD1, EPCAM, KLF7, FEM1B, CYB5R5, SYTL1, LRP11, GCNT4, TPRG1, PSD, MYO5C, TOP2A, ADGRE5, SCEL, ZNF208, PHLDB3, SCN2A, SAT1, MYRF, FBXO43, C1QL1, CACFD1, OVOL2, LCE1A, CCDC163, SDF2L1, GIPC2, CEP128, ZBED8, TNFRSF11A, FIRRM, VEGFC, SYN1, SACK1E, ECT2, TCEAL7, PRPS1, RNF128, C21orf58, SPAG5, H2AJ, MYO3B, PCDHGC5, POP1, NHLH2, H2AZ2, CKS2, SLC24A3, DDX11, NALF2, MYO5B, GPR4, MYB, TIPE3, KIF4A, KLHDC8B, TLR5, ADRB2, FIGNL1, ANO7, GPR75, SLC37A1, TOE1, MACC1, WNT10B, H2BC18, CFAP70, C1orf74, ERCC6L, POLR3G, OVCH2, ARHGAP18, VASN, UAP1L1, H2BC5, TUT7, BAALC, CST6, FAP, ROR2, PARPBP, NCEH1, RPA3, CENPA, GLYCTK, SMC2, NUDT1, BRCA2, ADIPOR1, GJB5, ADAM23, RGS2, TTC9, HSPA2, DNAJB11, IDI1, EEF2KMT, CDK2AP2, AK8, CLDN1, AADAT, RFC3, SYT8, BPIFC, DAPL1, PRNP, TUBB4B, CENPH, ADAMTSL1, TINCR, CDC14A, PGLYRP4, SPINDOC, DUSP7, GNB3, TBC1D2, TRIM59, MST1, SERP2, SPTSSB, SLC19A1, EPS8, XYLB, MAD2L1, ZNF704, OLFM2, COL9A2, COL4A2, DHCR24, FST, PCSK1N, ANKRD18A, ZSCAN31, DBF4B, LRP8, VAV3, KIF24, TMEM79, TMEM266, RPL39L, TNFSF4, ESPN, S100A8, XG, GRIP1, NPTXR, SDK2, DDX60, PRMT6, IQGAP3, CCNE2, SH2D4A, WNT6, ADAMTS4, CSF3, DTWD2, LYNX1-SLURP2, RNASEH2A, CENPW, CYS1, WIPF3, KRT15, VASH2, DONSON, CEP135, DISP2, OPN1SW, C1QTNF2, GMNN, PSMC3IP, NDC80, BTG1, PROB1, PALM, CASZ1, PCDHGA7, RAB27B, CYP4F22, MXRA5, MCM10, SYNE3, CA2, ATF3, NLGN3, RESF1, TRMT2B, HNRNPD, XRCC2, ATP6V0E2, MPZL2, GPR63, SERPINB3, CYB561D2, CCNB2, H4C14, CA9, HLA-G, PHLDA3, TRPV4, STMN1, H2BC15, RDH12, RIBC2, ADGRA2, SPDL1, RNF135, FBXO5, NOD2, IFI6, PPARGC1A, NECTIN1, IGFBP3, SPRR2E, ACOT4, FANK1, KLHDC1, ACKR2, FBXO32, PRTFDC1, CPT1C, FOSL2, TMEM125, S100P, KLK12, MELK, HLA-DPB1, FAM25C, PAGR1, THY1, SOD2, ZBTB8B, SPRR2D, MSTN, CITED2, VSIG10, KCTD12, ARHGAP24, STEAP4, CA12, GINS4, SAPCD2, VCAN, H4C9, KRT6B, RGMB, TOMM40, PRSS22, FAM111B, NTN5, H2BC12, DRD4, MYO16, VWCE, PRR36, PGLYRP3, NECAB1, DUOX2, LBHD1, GPSM1, CEP57L1, DSCC1, SAMHD1, NSUN7, CDKL1, POLR3K, ST6GALNAC2, BBLN, COQ2, ZNF524, DNMT3B, TMPRSS11F, UBE2T, FER1L5, FBXL16, TUBG1, DTYMK, CRYM, CEACAM6, FAAP24, HERPUD1, LNP1, LEMD1, ATAD2, CLYBL, PHF24, MANF, GARIN5A, PKN1, ZNF100, NT5DC2, MIMS2, DIXDC1, ZNF85, CDC42EP5, ADGRF4, RADX, SPINK6, PODXL2, IGSF22, RPS27L, DIAPH3, PTGES, KRT6A, ABCG1, CCDC154, BCL6, H4C8, CAMK2D, LRIG1, PITX1, FOXN1, MAL2, SLFN11, PLA2G4D, TNFRSF21, CLEC18B, NUPR1, GRHL1, TACSTD2, MAST4, SLC2A14, IRF2BP2, SLC22A23, NETO2, CUL9, FAM89A, FETUB, CARD18, NSG1, ARHGDIB, SGK2, AFG2A, POU3F1, E2F7, PGLS, TLCD4, MMP28, ZNF519, PODNL1, PLEKHM1, CXCL6, ABTB3, GPR137B, RUMY4, FGGY, AMY2B, TCEA2, TMC7, NLRP10, KLK7, HELB, BRI3BP, RASSF6, AQP9, H2AC25, APOC1, NFKBID, SDC2, CLIC3, DLL1, TGIF1, GRIP2, TDRD6, TOPBP1, ACYP2, SLC67A1, CASP14, CD74, ABHD11, IL34, USP1, HHEX, CDCA7L, GINS2, SFXN2, SMIM14, FAM161A, GUCY2D, STAT4, RBP7, MLXIPL, NDC1, MYCL, PRC1, OLFML2B, DRC10, CCDC77, TFAP2A, CHTF18, TMEM45B, NLRP3, GPNMB, ZNF300, TCF7L1, RFC4, FTL, NECTIN4, TMPRSS13, TRPC6, POU2F3, SYTL3, DDIT4L, SLC26A7, KIFC2, TYRP1, KCTD14, KLK10, KCNK6, ZNF724, APOBR, AP3B2, ADTRP, ANKDD1B, ZWINT, SAE1, TRIM22, ETV1, CLCN6, MKRN2OS, MCM2, EEF1A2, RAET1L, FADS2, ELAVL2, CCNI2, CRACR2A, TMEM45A, GDPGP1, ITPKC, NUDT13, PXMP2, MANBA, DDAH1, CD72, USH1G, ENPP4, OLFML2A, SPATA18, CIT, SOX8, EPS8L2, RFC2, ZNF425, CPNE2, C1orf53, A2ML1, SLC22A31, TMPRSS4, KIF26B, NDN, SLPI, BCL6B, UBXN11, TOM1L2, BNIPL, GGH, ZNF135, DNAJB2, CRLF1, DTL, PPIL6, MR1, CHAC2, H2AC18, PLAT, E2F8, CDH3, EMP2, NDRG1, PSMC3, WDR76, SULF1, NCAPD3, FLVCR2, NFE2L3, ZFPM2, NRCAM, PASK, INCENP, MTFR2, NUP88, B4GALNT1, KLF5, DYNC2I2, CCL20, PLEKHN1, ZNF117, MACROD2, SPMIP5, MND1, LMNTD2, MEX3B, DNMT1, SH2D2A, AIFM2, NGF, SLC22A3, CAMK2N1, KLF4, ADSS1, DHRS3, TFEB, SLC22A15, PITPNM3, TMSB4X, ATXN1, ADAMTSL4, CAMK1, SRSF1, EEIG2, C21orf91, TIE1, AKAP12, FERMT1, TAFA3, ID2, SUV39H1, DHTKD1, CD83, ULBP1, ASTN1, APLN, TCOF1, SLCO4C1, PCDHGA10, KIFC1, AKR1E2, RPS6KL1, EPHB6, E2F1, SLC35F4, NSD2, BMP4, APOE, HAUS8, TMEM184A, BLM, NAB2, ARHGAP29, OVOL1, MYO1F, CPNE4, TMEM150C, KLK5, NPW, C1QTNF6, SLC10A2, PLAUR, CIP2A, PHYHIP, ATPSCKMT, CENPX, STKLD1, DENND2C, FAR2, APLP1, CDC45, RANBP1, RCAN1, CHODL, SSBP2, PAPSS2, CDKN2C, RHNO1, BCL2L1, B3GALT4, ZNF467, FRMD8, PLCD1, FANCD2, VWA5A, GADD45G, LGALSL, C4orf46, S100A12, PREX1, PLEKHG1, SMPD3, NRIP3, MXD1, RSAD2, CARMIL2, PLA2G3, LYAR, CLEC11A, PCSK9, BMP6, PLS1, AKR1C2, PFAS, SPRR1B, VANGL2, HSP90AA1, ARHGEF37, S100A16, CIDEA, SCNN1B, CDC20, MIS18BP1, LXN, PDGFRA, HS3ST6, TNFSF15, SHC2, RMI1, HYOU1, LIMK2, NFKBIL1, SLC29A4, IGFL1, KLK6, ANKRD35, PEX39, KRTDAP, CSRP2, CFAP53, MCM8, GBGT1, ASS1, PIMREG, FAM89B, KRT23, NUDT15, PLEKHH3, KIF11, TAMALIN, UHRF1, SYT5, LRWD1, HSPB8, TTK, IFNE, LCK, ANO1, KRT27, SNCB, TBC1D31, FGF2, KCNK5, ZNF862, TWIST2, TXNRD1, GLIS3, LURAP1L, TBX19, ZNF503, HEPHL1, SLC28A3, CRCT1, RUMY2, PGBD5, ZNF610, EXOC3L1, C1QL4, POLM, RAP2B, SBSN, ELFN1, PTGS2, CENPF, BST2, HCLS1, HSD17B14, IL6R, TEX30, KCNC4, LGALS7, TONSL, ADGRB1, TSPYL5, HSPA8, SPRR2F, LCN2, CD86, ZNF257, DSN1, WFDC12, S100A7, SLC41A2, NOTCH4, PKP1, LPIN1, CLDN11, TRAPPC5, KLK8, ANLN, FBXW7, PLEKHO1, SPAG1, CD320, ATG9B, TCF19, CTSW, ADAMTS3, ZNF750, KRT14, FGD2, DAPK2, DPP4, NEXN, DIRAS1, HEYL, TMEM200B, NREP, CCDC152, MMP3, SRMS, IDUA, MDC1, KLHL35, MYPN, KRT18, CCDC150, DOCK2, TMC6, HCAR2, CXCL1, BAG2, TMEM132B, PSAPL1, ACTA2, FANCM, IL1RN, PRMT8, CABLES2, KCTD11, CD24, SCUBE2, TMPO, PCLO, SYTL2, SLC35G1, ANP32E, KRT222, DSG3, DLC1, SHLD3, ZNF517, PLIN4, HIP1, CENPP, CHAF1B, CAPN3, RGPD5, MATN3, WWOX, ANGPTL4, CCDC18, HPGD, FAM181B, DNAJC4, DSC3, HCN3, TOMM5, PKIA, TEAD4, ZBTB7B, STARD5, MCM7, TGFBI, NEGR1, MN1, CITED4, NPL, RNF223, FOS, NOTCH1, TUBA1B, RAD51D, H2AX, PSG4, PLEKHH2, IL10RA, SH3GL3, KCNAB3, WNT10A, FAM229A, HAVCR2, COL4A1, HES2, TRIM4, KIF23, SYT7, MPHOSPH9, UPP1, NFAM1, SYT1, SLC9A9, MYOM1, STK33, IGFBP6, GLRB, ALMS1, NAPSA, CYB5R1, FCMR, SEMA3D, ZNF836, IVL, COL6A2, TMEM178A, TSPAN10, MYBL2, CFAP144, SPOCK1, GEN1, MAP3K8, PERM1, KANK4, CHST10, MMP25, DNAH5, BARD1, FLG2, UCHL1, TXNIP, PNLDC1, ACACB, LIMCH1, APCDD1L, TNFSF13B, PMP22, KIF22, CYP7B1, DEPDC1, DZIP1, KRTAP2-4, TRAIP, SLC6A20, SPC25, CORO7, TSPAN33, ADD2, LST1, VSNL1, DEK, TENT5C, AOC3, KITLG, TSHZ2, RND3, GPR37, FOXC1, VIPR1, ATAD5, IFI44L, ZNF367, SERTAD4, LCE6A, CD70, MMS22L, RNF207, SKA3, SLC6A14, LCE3A, WNT11, FANCL, MIS18A, SPRR5, GAREM2, NIPAL2, HDAC11, NRGN, GSDMC, FOXO1, PPIAP59, MCAM, TRIAP1, TMEM52, CRYAB, BTBD16, PCYT1B, ZNF846, KCNJ5, GOLT1A, COQ7, CEBPA, SMCO4, NKX3-1, MAFB, BIN1, HFE, USP13, CKB, LYNX1, LRRC66, DDX39A, MYEF2, SNORC, NUF2, XDH, CHMP1B, GPR19, FLRT3, CDKN1A, MALL, DNALI1, RHBDL1, CA13, IGFN1, CALR, MCHR1, KRT77, TACC3, RACGAP1, MCM6, GLTP, ASPNAT, ADAM32, ITGA1, ADAMTS6, SGO1, GPX2, PAK6, CRNN, PLA2G4E, TCHH, ZNF695, NUP35, LAMP3, IRF6, TUBB, IL7R, SORT1, PALM3, CDKN1C, KRT16, CCDC158, ERVMER34-1, BIRC5, ELF3, DPP7, SLC8A1, ESM1, CPA4, FBN2, PALMD, MAML3, SSRP1, CNTNAP1, ASPM, UBE2C, ZMAT3, SLC13A3, RCN3, TEDC1, GPR15LG, LYST, MMP9, ASCL2, IGFL3, MYOM2, PNRC1, RECQL4, AGMAT, RORA, CCNA2, CFAP184, HOXB2, TENT5A, KRT19, HSF2BP, PKN3, CEP152, KHK, MAMSTR, CLDN5, EGR3, GMPPB, PCDHAC2, ITPRIPL1, MYLK, FKBP11, DPYD, SERPINB13, ESPL1, H2AC6, SUGCT, LCP1, BMERB1, KLHDC9, PLK1, CCDC34, HHAT, SLC2A6, TET1, PIK3C2B, SLC25A13, RRM1, NAALADL2, C22orf23, PARP1, CD248, CLN6, RAET1G, GAMT, LRP1, ADAM8, FAM25G, TMEM236, IGFBP2, PARP15, AKR1B10, UNC45B, AGR2, CCN2, CGNL1, KNSTRN, GPD1L, KIF20B, SLITRK6, SIK1, RELT, SQSTM1, MRPS17, TIMP3, HR, CLEC2B, CFAP74, PPP1R3F, DUSP1, MUC15, CNN3, KRT13, HMGN5, SLC39A11, MUC20, ARL4D, CDC42, TRIM66, CTSD, DCLRE1B, TXNDC16, LHB, PCOLCE2, PLEKHA7, INPP5D, ALDH3A1, DHRS9, SLC46A3, MKI67, NMB, CPAMD8, XKRX, FGF1, SPRR3, TRNP1, OVGP1, LRRIQ1, SHCBP1, FRMD5, GAREM1, DNAJC3, ARL8B, ROBO4, TCF7, TELO2, DAP, MCIDAS, DNAI4, KNTC1, IL36G, MEOX1, RIPPLY3, SIPA1L2, FOXM1, SLC44A4, BAMBI, SPICE1, UBE2H, DHRS13, ABCA12, HELLS, AMACR, TUBGCP3, ZNF620, CYSRT1, C5AR1, AGTPBP1, ZNF511, TMTC1, HSPB1, ADRA2B, LDAF1, TGM3, ANG, SPRR2G, LPAR6, HROB, HPSE, GINS3, GJB2, PARD6A, FHIT, C10orf143, PDE4A, NCAPD2, RBL1, PLCH1, MSTO1, ETV5, ZYG11A, IGF2, TNNT2, FGFR4, CDIP1, S100A4, LRRC45, DENND2A, TINF2, ENO2, ZPLD1, FOLR3, UNC5A, CCDC15, CHST6, RENBP, TMEM170B, RAB17, TRIM29, SNX10, CAPNS2, IMPG1, FGD3, SV2A, GLYATL1, PIF1, CLDN16, SLIT2, MCM4, WNT9A, NPAS2, PRUNE2, SLC68A1, THBD, TGFBR3, KIF15, MTBP, KCNMB4, CDH13, PRKG1, CORO1A, IGFBP5, DUSP14, SIRPB2, SULT2B1, TTBK1, TBC1D3L, YBX2, RRAGB, CCDC146, ZNF70, CDCA5, RNFT2, AUNIP, MTHFD1, TNFRSF25, ARHGAP30, TNFRSF8, INA, ITGA4, NTN4, SLC16A13, AMOT, TNFSF10, EXO1, SOX4, TBXA2R, EPHA8, SCO2, ARL17A, DAPK1, C1orf116, CGAS, L1TD1, ARHGAP33, MMP10, BSPRY, DBF4, SLFN13, TMC1, CHGA, LYL1, BST1, BTG2, FOXA3, RASGEF1B, AKR1C3, CDT1, MYH14, SERPINB7, HAUS1, CAMK4, PLA2G2F, FAM43A, SDR9C7, SCNN1G, DEPP1, CHI3L2, ZNF581, PIM1, TICRR, RAD54L, LGALS9, TNF, HJURP, SEC14L2, DACH2, POPDC3, CCNF, KIF20A, PLCB4, PPP1R12B, DTNA, SLC9A3, LYPD3, CDNF, RNF112, CCDC136, CTSH, IRS2, FILIP1L, EEIG1, CCK, ALDOC, LTB4R, AVPI1, KCNN4, CXCL5, ADCY1, SLURP1, CBX1, KLHL24, PTPRM, GSR, ARHGAP27, ACLY, WDR90, ZNF93, PKIB, ASPRV1, BRI3, DDIAS, RHEBL1, IL7, PIGZ, NRARP, CEP78, PPP2R2B, SH3BGRL, CSTA, ZDHHC6, MAB21L3, MTURN, IL13RA2, CD163L1, SNCG, KIF14, PDIA4, NAA40, CLSPN, LMO1, MMACHC, ADH7, EFCAB11, MBOAT1, MUC19, SERPINE2, RRAGD, SLC25A10, GRN, SPDYE1, PLEKHG5, DOK1, ARPC1B, ATP2A3, GDF15, GAS2L3, WDHD1, ABLIM2, ZNF280B, LIN54, SLC17A9, C1orf226, ALDH3A2, SCLY, RAD51AP1, ZNF492, IL27RA, DHDH, STIL, CLCA2, UBE2S, ASRGL1, SRD5A1, SUV39H2, BDKRB1, KDM7A, SLC30A1, TMEM86A, STX11, DDN, CENPU, PI4K2A, FADS1, LCE1B, PRODH, POLR2J3, ZNF530, PCDHGB4, SDCBP2, SERPINB4, VAMP5, PNLIPRP3, DSC1, NUP62CL, HNRNPR, MCUB, GPR35, KLHL23, CCDC80, NEFL, SAXO4, ATP6V1C2, OTUD1, SPDYE2, NRM, LIPK, CHEK1, SGK3, HSPA5, TROAP, RAB7B, IL20, KPLCE, RAPGEFL1, EVPL, PDPK1, NADSYN1, NOSTRIN, MYO19, SLC6A11, HSP90B1, ARHGAP19, SEMA3A, EPHX2, ANKLE1, F8, ANKRD29, PI3, HMGCS1, ERFE, BBOX1, RHCG, POLD4, SAA2, DBP, LRRC20, PHLDB2, EFNA3, PTCHD4, GLIPR1, PPP1R3B, MAB21L4, E2F2, PORCN, ZNF83, CTSV, AURKB, KPRP, MMP1, DHRS1, PTK6, PHYH, ARLN, ZFP36, GUCA1B, PDCD4, GJB6, AGAP2, PCMTD1, ARL13B, SORCS2, EVPLL, PBK, SLC45A3, TK1, SAMD3, PTTG1, STX19, TPX2, POC1A, SPRR2B, SLC29A2, BGN, SPTLC3, SNRNP25, KCNAB1, POLE2, IL18R1, TLL2, ZBTB16, NHEJ1, RASD2, CCDC187, SYT15, ALS2CL, TAF7, BMF, KRT9, LEP, GPR143, MCOLN2, PRKAA2, CYP2E1, SMPDL3B, GAS1, LGALS7B, TTC39A, SLC19A3, CASS4, KPNA7, AURKA, ECM2, CDC25A, BBC3, BHLHE41, MAP2K6, PHF19, NCCRP1, SHISAL1, RTN4RL2, ETS2, BHLHA15, SYNJ2, SULT4A1, KNDC1, PECR, GALNT12, SNX32, TPP1, APP, CELSR1, C1orf54, LRR1, RPL39, PIANP, CALML3, SIGLEC10, ABLIM1, LCE3E, EPHX3, EPAS1, H2AC8, IFI27, PIK3IP1, PCDHA12, GSTM2, RYR1, CPE, SLF1, RORC, AMIGO1, GREB1L, SLC16A9, FOXRED1, PRR9, SNAI1, DERL3, EXOSC9, UBR7, IRAG1, SKA1, PLPP3, KRT17, DNAJC9, TM6SF2, LOC102724594, PCDH1, FANCI, HAS2, ENDOU, CCDC138, PRSS8, IMPA2, TEDC2, ANKRD44, SPDYE2B, POLD3, COL12A1, LCE1F, ARRDC3, HMGB2, TIPIN, HEY1, ZEB1, GAST, MYL7, TRIB1, ALOX12B, GJA5, DOCK4, MMAB, PCLAF, KLK11, CLSTN2, UTP20, PDK3, CARMIL3, ALDH3B2, AEBP1, LCE1C, LIPH, ADAP2, CIMAP1B, LIG1, CYP4F3, RLN2, CASKIN1, DOCK10, TMEM106A, ANKRD22, METRNL, EFCAB8, HS3ST3A1, RAD51AP2, CYP1B1, CCP110, RASSF4, BICD2, PRAG1, TNNI2, CEP55, RHOD, CACNG4, NSL1, TMPRSS11E, ALKBH8, HYLS1, SMC4, KLF11, SCML2, ZNF469, TIMP4, SLC6A2, S100A6, LOXL2, C8orf88, COTL1, FSIP1, RCSD1, C1QTNF3, NR4A1, NTNG1, KIF7, DUOX1, ID3, RFC5, IFNAR2, POLA2, HES1, RXRA, KIF18B, TTLL4, EZH2, ELOVL4, CTXN1, ADGRG6, CRY1, ZNF726, NEURL1B, DHRS2, ALOX5AP, RMI2, ACRBP, GNAO1, ZNF365, GPR3, ACP7, UGGT1, TREM2, SERPINB2, SPATA13, DBNDD2, RAPSN, SULF2, ADAMTS9, PTPRU, IER5L, CHPT1, SIGIRR, PSRC1, IFIT2, HNRNPM, POGLUT3, UGT8, SKP2, GNAL, HSPB3, RPS19, HAUS5, SLC16A7, PM20D2, PAQR7, SLC39A2, DNAI3, PLPP4, KCNS1, HPCAL4, FUT8, CRB1, SPOCK3, ADPRHL1, KLK13, KRT86, PXDNL, KRABD1, CRELD2, SERF1A, CD1D, LMF1, GPR162, TUBD1, KLRG2, TM7SF3, H2BC26, ZNF732, DENND6B, PRICKLE2, RNF222, MPP2, SMCP, SYTL4, HTRA1, CRABP2, KCND3, ACAT2, CBX5, SYT14, SLC47A2, PLK4, HSF4, RAB42, TMEM254, THEMIS2, BUD13, IL24, UGT3A2, RASEF, STAMBPL1, RRM2, DAGLA, CIMAP3, HAP1, DZIP1L, NUSAP1, SGO2, VGLL3, IGFBP7, SFN, SLCO2A1, NEK5, PDXP, SYT16, HAS3, IL36RN, EPHB3, C1QTNF12, GLYATL2, TMEM201, GNG11, NCAPH, SMURF2, CDCA2, FTH1, ADM, PAQR5, COQ3, ICAM1, LAMA3, EGR2, LIPE, DLX3, TIMP1, CALCOCO1, STRBP, MATN2, CAMK2A, SYDE1, CEBPD, SDC4, GPR160, CPEB2, RAD18, SMTNL1, PLA2G4C, SLC7A2, GLDC, OXCT1, TMC4, BRINP1, CRISPLD2, PPCDC, EPS8L1, ST8SIA4, ITM2B, LOXL3, EPN3, SOX2, RFXAP, ARL11, LYPD5, CENPQ, SPC24, KLHL31, APOD, CCNB1, LBR, PAMR1, PRKN, HAPLN2, SASS6, LCE3D, SERPINB12, PLEKHH1, COL4A5, FBXL14, ARHGEF4, SMIM10L2A, PNPLA7, SACK1D, DCDC2, ZWILCH, FUS, HLA-DPA1, SERPINB10, PGP, CXCL14, S100A3, KLHL13, NEDD4L, SLC39A6, TSPAN15, DEFB1, PRR11, SFTPD, IL1B, KRT75, BLVRB, MSH4, THBS4, PLA2G4F, CLDN4, KNL1, DGAT2, SLC43A1, CCDC134, UNC5B, SPOCK2, INSIG1, ACOX2, NETO1, NEK2, STRC, GREB1, LY6G6C, GAS2, RAB15, EBP, IRAK2, AZGP1, NUCB2, LEPR, ZNF512, SRD5A2, B3GALNT1, DLX5, GPR176, SLC38A2, MAP7D2, TLR2, DNA2, RARG, PDK1, NCAPG2, DST, APCDD1, TNS4, NFIL3, CPAP, ZFP2, MNT, SPRR2A, COL23A1, PLOD2, HCAR3, CTNNAL1, TMEM238, AKR1C1, KLF9, ACKR3, ZNF844, SAXO6, ELOVL6, PRELID2, DEXI, CCBE1, ORC1, GABRE, FBXL8, CYP1A1, WDR86, B4GALNT3, TRIP13, DEGS2, TSPAN19, CCDC180, GGT6, FCGBP, SACK1F, ENDOD1, NLRP1, FADS6, CNTNAP4, VSTM2L, TGFBR3L, ARHGAP11A, ZNF185, CHST1, KLHDC7B, TLR6, SHMT1, CD55, RUMY3, CEP295, CLIP3, COL6A1, BCL2L10, TFRC, TRDMT1, FGF11, PRDM1, POLE, PSORS1C2, EDN2, BORA, ERCC2, MYD88, ADGRG1, REXO5, FBXO2, HMSD, CDH16, NT5M, BLNK, ZNF483, ZGRF1, KLRD1, GRHL3, ZSCAN18, H2AC19, CENPI, MSH6, TMEM187, ERV3-1, LGI2, SMC1A, ANKRD24, CTPS1, C11orf65, PNPLA1, CACYBP, HMMR, SPINK5, MRE11, NMNAT2, ODC1, TMEM134, TBC1D30, THNSL2, EXOSC2, CNFN, CNTLN, DLX2, ADAMTS12, ABCC11, DHFR, BCAT1, PROX1, ZNF165, LRRC49, NANOS1, CERS3, DEPDC1B, CCT6B, CGB7, CDC7, VRK1, ERCC5, CDKN3, CENPO, ITPKA, ZNF432, DUOXA1, FSIP2, SPTBN5, CHRNA6, TREX2, WDR17, IGFL2, EPGN, CNKSR2, H3C6, TENT5B, PKMYT1, PLCD3, CBFA2T3, DLGAP5, MTSS1, TIMELESS, SCD5, C12orf76, RGS12, INPP5J, MCM3, TAGLN, AHNAK2, PSMB9, RNASEH2C, ENDOV, CFLAR
Column: aging-16-206117-s001.xlsx-Supplementary_Table_1-Unnamed_12

Paper: PMC11466489 (part 2 of 2)
